Paper: PMC5840266 (part 1 of 4)
Source: Rummagene, which extracts columns of genes from supplementary tables. Genes are given as human symbols even where the study used another organism, and not in the table's order.

Column: 41598_2018_22384_MOESM6_ESM.xlsx-All_proteins-Unnamed_27
Caption: the RLD domain and participates in DNA repair, DNA replication as well as checkpoint control**5**  Dataset 5
Genes (1060): AASS ABCE1 ABCF1 ABCF2 ACACA ACIN1 ACLY ACOT7 ACOT9 ACTG1 ACTL6A ACTN1 ACTR2 ACTR3 ADAR ADNP ADNP2 AEBP1 AGTRAP AHSA1 AIMP1 AKAP17A AKAP8L AKAP9 ALDH18A1 ANKRD11 AP3B1 AP3D1 APOE AQR ARCN1 ARF5 ARFGEF1 ARGLU1 ARHGAP17 ARHGEF2 ARID1A ARID2 ARID3B ARL6IP4 ARL6IP6 ARMCX1 ARMCX2 ARPC1B ARPC2 ARPC3 ASCC3 ASPM ASS1 ATAD2 ATAD2B ATAD3A ATAD3B ATIC ATP2A2 ATP5F1A ATP5F1B ATP5F1C ATP5MG ATP5PO AURKB BAG2 BAZ2A BAZ2B BCAS2 BCKDK BCL7A BCL7C BCLAF1 BICRA BICRAL BLM BMS1 BOLA2 BOP1 BPTF BRD3 BRD4 BRD7 BRD9 BRIX1 BRWD1 BRWD3 BUB1B BUB3 BUD13 BUD31 BYSL C11orf98 C1QBP C1orf35 CAAP1 CAD CALR CAND1 CAND2 CANX CAPRIN1 CAPZA1 CAPZA2 CAPZB CARM1 CARMIL1 CBL CBS CBX1 CBX2 CBX3 CBX5 CCAR1 CCDC12 CCDC71 CCN1 CCNL1 CCT2 CCT3 CCT4 CCT5 CCT6A CCT7 CCT8 CD2BP2 CDC40 CDC5L CDC73 CDK12 CDK18 CDK5 CDK9 CEBPZ CENPF CENPV CEP97 CFAP20 CFL1 CGN CGNL1 CHAF1A CHAMP1 CHCHD3 CHD1 CHD2 CHD4 CHD6 CHD7 CHD8 CHERP CHTOP CIRSR CKB CLDN6 CLK2 CLNS1A CLTA CLTC CLU CMYA5 CNN2 CNN3 CNOT12 COIL COL18A1 COPA COPB1 COPB2 COPE COPG1 COPG2 CORO1B CPSF1 CPSF2 CPSF4 CPSF6 CRABP1 CRIPT CRMP1 CRNKL1 CRYBG3 CSDE1 CSE1L CSNK1E CSNK2A2 CSRP2 CTBP2 CTNND1 CTPS1 CTR9 CTSC CTTN CUL4A CWC15 CWC22 CWC25 CWF19L2 DARS1 DBN1 DBT DCAF13 DDX1 DDX10 DDX17 DDX18 DDX19A DDX20 DDX21 DDX23 DDX24 DDX27 DDX28 DDX39B DDX41 DDX46 DDX47 DDX5 DDX50 DDX52 DDX54 DDX56 DDX6 DERL1 DHCR7 DHFR DHX15 DHX16 DHX30 DHX35 DHX37 DHX38 DHX57 DHX8 DHX9 DIAPH1 DIMT1 DKC1 DLAT DLST DNAJA1 DNAJB6 DNM2 DNMT3A DNMT3B DNTTIP2 DPF2 DPYSL2 DPYSL3 DSG1 DSG2 DSP DUT DYNC1H1 DYNC1LI1 EBNA1BP2 EDC4 EEF1B2 EEF1D EEF1G EEF2 EFHD2 EFTUD2 EHD4 EHMT1 EHMT2 EIF2AK2 EIF2AK4 EIF2S1 EIF2S2 EIF3A EIF3B EIF3D EIF3E EIF3G EIF3I EIF3J EIF4A1 EIF4A3 EIF4B EIF4G1 EIF5B EIF6 ELOB ELOC ELOVL5 EMD EML1 ENO1 ENY2 EPB41L2 EPPK1 EPRS1 ERH ESS2 ETF1 EXOC1 FADS1 FADS2 FAM120A FARP1 FASN FASTKD5 FAU FBL FBN2 FCF1 FGF2 FIP1L1 FLII FLNA FLOT1 FLOT2 FN1 FSCN1 FTSJ3 FUBP3 FXR1 FYTTD1 G3BP1 GANAB GAPDH GAPVD1 GAR1 GART GATAD2A GATAD2B GCN1 GFPT1 GJA1 GMPS GNAI2 GNL1 GNL2 GNL3 GPATCH1 GPATCH4 GPATCH8 GPC4 GPKOW GRWD1 GSK3B GSTP1 GTF2I GTPBP4 H1-0 H1-1 H1-10 H1-2 H1-3 H1-4 H1-5 H1-6 H2BC14 H3-7 H4C1 HACL2 HDAC2 HEATR1 HELLS HERC2 HIGD1A HMGXB4 HNRNPA0 HNRNPA1 HNRNPA2B1 HNRNPA3 HNRNPAB HNRNPC HNRNPD HNRNPDL HNRNPF HNRNPH1 HNRNPH3 HNRNPK HNRNPL HNRNPM HNRNPU HP1BP3 HSP90AA1 HSP90AB1 HSP90B1 HSPA2 HSPA4 HSPA5 HSPA8 HSPA9 HSPB1 HSPD1 HSPG2 HUWE1 HYOU1 IARS1 IGF2BP1 IGF2BP2 IGF2BP3 ILF3 IMMT IMPDH2 INCENP IPO9 IQGAP1 ISY1 JUP KARS1 KCTD3 KDM5A KGD4 KHDRBS1 KHSRP KIDINS220 KIF11 KIF15 KIF1A KIF22 KIF23 KIF2C KIN KLHDC4 KLHL12 KMT5C KNL1 KNOP1 KPLCE KPNA1 KPNA2 KPNA6 KPRP KRT18 KRT2 L1TD1 LAMA1 LAMB1 LAMC1 LARS1 LBR LDHB LEO1 LIN28A LLPH LMNA LMNB1 LMNB2 LRBA LRPPRC LRRC40 LSM12 LTV1 LUC7L LUC7L2 LUC7L3 LUZP1 LYAR MACROH2A1 MACROH2A2 MAGED1 MAGED2 MAK16 MAP1B MAP2K1 MAP2K2 MAP4 MAP4K4 MAP7D1 MAPRE2 MAT2A MATR3 MBD3 MBOAT7 MCM2 MCM3 MCM4 MCM5 MCM6 MCM7 MCMBP MDK MDN1 MED1 MED19 MED26 MED6 MEI1 MELK MFAP1 MFAP2 MIPOL1 MKI67 MLEC MLF2 MLH1 MOCOS MPHOSPH10 MRPL13 MRPL14 MRPL16 MRPL23 MRPL24 MRPL38 MRPL47 MRPS28 MRPS31 MRPS34 MRPS5 MSH2 MSH3 MSH6 MTA1 MTA2 MTA3 MTDH MTF2 MTHFD1 MTHFD1L MTREX MYBBP1A MYEF2 MYH10 MYH14 MYH9 MYL6 MYO18A MYO1B MYO1C MYO1D MYO1E MYO5A MYO5B MYO5C MYO6 MYO9B NAA10 NAMPT NASP NAT10 NAT14 NCAPD2 NCAPH NCLN NCOA4 NDC1 NDUFA10 NES NEURL4 NHP2 NID1 NIFK NINL NIPBL NKAPD1 NKTR NLRP2 NMD3 NOC2L NOC3L NOL6 NOLC1 NONO NOP10 NOP14 NOP16 NOP2 NOP56 NOP58 NOS1AP NPM1 NRDE2 NSA2 NTPCR NUCLEOLIN NUDT21 NUMA1 NUP107 NUP188 NUP205 NUP214 NUP35 NUP93 NUP98 OGDH ORC2 ORC3 PAF1 PAICS PAK2 PARP1 PAXBP1 PBRM1 PC PCBP1 PCID2 PCM1 PCMT1 PCMTD2 PCNA PCNT PDCD11 PDCD6IP PDHB PDIA3 PDIA6 PDS5A PDS5B PES1 PFKL PFKM PFN1 PGAM1 PGAM5 PGK1 PHB1 PHB2 PHF10 PHF5A PHF6 PHF8 PHGDH PHIP PHRF1 PINX1 PKM PKP2 PKP4 PLEC PLK1 PLPP6 PLRG1 PMEL PNISR PNN POGZ POLD3 POLDIP3 POLR1F POLR1G POLR2A POLR2B POLRMT PPHLN1 PPIA PPIB PPIE PPIG PPIL4 PPM1G PPP2R1A PPP2R2A PPP2R5D PQBP1 PRDX1 PRDX4 PRDX6 PRKDC PRMT1 PRMT5 PRP4K PRPF19 PRPF3 PRPF31 PRPF38A PRPF38B PRPF4 PRPF40A PRPF6 PRPF8 PSAT1 PSIP1 PSMC1 PSMC2 PSMC3 PSMC4 PSMC5 PSMC6 PSMD3 PSMD4 PTDSS1 PTK2 PTMS PTN PTPN13 PUF60 PUM1 PXDN RAB1A RAB34 RAB5A RAB6A RABL3 RABL6 RACK1 RAD21 RAD50 RAF1 RALY RANBP1 RANBP2 RANGAP1 RARS1 RBBP4 RBBP6 RBBP7 RBM14 RBM15 RBM17 RBM22 RBM25 RBM34 RBM39 RBMX RBMX2 RBMXL1 RCC2 RCN2 RFC1 RFC2 RFC5 RHEB RHOA RIF1 RIOK1 RIOK2 RMP64 RNF113A RNF5 RNPS1 ROCK1 RP9 RPF1 RPF2 RPL10 RPL11 RPL12 RPL13 RPL14 RPL15 RPL18 RPL18A RPL19 RPL21 RPL22 RPL23 RPL23A RPL24 RPL26 RPL26L1 RPL27 RPL27A RPL28 RPL29 RPL3 RPL30 RPL31 RPL32 RPL34 RPL35 RPL35A RPL36 RPL36AL RPL37 RPL37A RPL38 RPL4 RPL5 RPL6 RPL7 RPL7A RPL7L1 RPL8 RPL9 RPN1 RPS10 RPS11 RPS12 RPS13 RPS14 RPS15A RPS17 RPS18 RPS2 RPS20 RPS23 RPS24 RPS27 RPS27A RPS28 RPS29 RPS3 RPS3A RPS4X RPS5 RPS6 RPS7 RPS8 RPS9 RPSA RRBP1 RRP1 RRP12 RRP15 RRP1B RRP9 RRS1 RSBN1 RSBN1L RSF1 RSL1D1 RSL24D1 RSRC1 RSRC2 RTCB RUVBL2 S100A6 SACS SAFB SALL2 SAMM50 SAP18 SAP30BP SART1 SART3 SBNO1 SC5D SCAF1 SCAF8 SDAD1 SEC16A SEC23IP SERBP1 SERPINH1 SETD2 SF1 SF3A1 SF3A2 SF3A3 SF3B1 SF3B2 SF3B3 SF3B5 SF3B6 SFPQ SFRP1 SFSWAP SFXN1 SHMT2 SLC16A1 SLC1A5 SLC25A1 SLC25A13 SLC25A3 SLC25A5 SLC2A1 SLC35E1 SLC7A3 SLC7A5 SLTM SLU7 SMARCA1 SMARCA4 SMARCA5 SMARCAD1 SMARCB1 SMARCC1 SMARCC2 SMARCD1 SMARCD2 SMARCE1 SMC1A SMC2 SMC3 SMC4 SMCHD1 SMG6 SMTN SND1 SNIP1 SNRNP200 SNRNP27 SNRNP40 SNRNP70 SNRPD1 SNRPD2 SNRPE SNU13 SNW1 SON SPEN SPTAN1 SPTBN1 SREK1 SREK1IP1 SRGAP2 SRP14 SRP72 SRPK1 SRPK2 SRRM1 SRRM2 SRRM4 SRSF1 SRSF11 SRSF2 SRSF3 SRSF4 SRSF6 SRSF7 SRSF9 SSRP1 STAU2 STIM2 STK26 STOM STOML2 STRAP STT3B SUGP2 SUMO1 SUMO2 SUN1 SUPT16H SUZ12 SYF2 TAF10 TAF12 TAF15 TAF2 TAF3 TAF4 TAF4B TAF5 TAF6 TAF8 TAF9 TAF9B TANK TARDBP TBC1D10B TBC1D22B TBK1 TCOF1 TCP1 TECR TEX10 TFIP11 THOC1 THOC2 THOC3 THOC5 THOC6 THRAP3 TJP1 TJP2 TKT TLE3 TMEM209 TMEM33 TMOD3 TMPO TNPO1 TONSL TOP1 TOP2A TOP2B TOPORS TP53BP1 TPI1 TPM1 TPM3 TPM4 TRA2A TRA2B TRAP1 TRIM28 TRIM71 TSLIG3A TSSC4 TTC27 TTF1 TTI1 TUBA1B TUBA1C TUBB TUBB2B TUBB3 TUBB4B TUBB6 TUBB8 TUBGCP2 TUBGCP3 TUFM TWF2 U2AF1 U2AF2 U2SURP UBA1 UBA2 UBAC2 UBE3A UBR4 UBR5 UCHL1 UGP2 UPF1 UPF2 UQCRQ USO1 USP10 USP42 USP9X UTP18 UTP20 UTP6 VARS1 VCP VDAC2 VIL1 VIM VIPAS39 VPS33B VRK2 WARS1 WDHD1 WDR33 WDR43 WDR46 WDR59 WDR74 WDR77 WDR82 WIZ XAB2 XPO1 XPO7 XRCC5 XRCC6 XRN2 YARS1 YBX1 YTHDC1 YWHAB YWHAE YWHAQ YWHAZ ZBTB39 ZC3H13 ZC3H18 ZC3H4 ZCCHC17 ZCCHC8 ZMAT2 ZMYM2 ZMYM4 ZMYND8 ZNF106 ZNF280C ZNF281 ZNF326 ZNF462 ZNF512 ZNF622 ZNF638 ZNF770 ZNRD2 ZRANB2 ZW10

Column: 41598_2018_22384_MOESM6_ESM.xlsx-Significant_HERC2_interactome-Unnamed_27
Caption: the RLD domain and participates in DNA repair, DNA replication as well as checkpoint control**5**  Dataset 5
Genes (32): CAD CENPF CEP97 CLTA CLTC CRYBG3 DDX20 DLAT EIF3A GAPVD1 HERC2 KCTD3 KHDRBS1 KIF15 KNL1 LMNB2 MAP7D1 MIPOL1 NCOA4 NEURL4 NINL PCNT RAB6A SACS SEC23IP SLC16A1 SRGAP2 TANK TLE3 UPF1 WDR59 ZNF280C

Column: 41598_2018_22384_MOESM8_ESM.xlsx-All-Unnamed_26; 41598_2018_22384_MOESM11_ESM.xlsx-All_proteins-Unnamed_26
Caption: We continued our interactome analysis of up-regulated E3 enzymes focusing on KCMF1, UBR**7**  Dataset 7
Genes (924): A2M AASS ABCD3 ABCF1 ACACA ACIN1 ACSL3 ACTB ACTG1 ACTL6A ACTN1 ACTN4 ACTR10 ACTR1A ACTR1B ACTR2 ACTR3 ADNP AEBP1 AFG2B AGTRAP AHCTF1 AHNAK AHSA1 AKAP17A ALDH18A1 ALYREF ANKRD11 AP2A1 AP2A2 AP2B1 AP2M1 AP2S1 AP3B1 AP3D1 AP3S1 AP3S2 AQR ARCN1 ARGLU1 ARHGEF2 ARID2 ARL6IP4 ARPC1A ARPC1B ARPC2 ARPC3 ARPC5L ASF1A ASPM ATAD3A ATAD3B ATM ATP2A2 ATP5F1A ATP5F1B ATP5F1C ATP5PO AURKAIP1 BAG2 BANF1 BAZ1A BAZ2A BCAS2 BCCIP BCLAF1 BICRA BLM BLMH BPTF BRD4 BRD7 BRD9 BRIX1 BSCL2 BTF3 BUB3 BUD13 BUD31 C10orf88 C1QBP C1orf35 C5 CAAP1 CACTIN CAD CAND1 CAPRIN1 CAPZA1 CAPZA2 CAPZB CBFA2T2 CBS CBX1 CBX3 CCAR1 CCAR2 CCDC12 CCDC124 CCDC86 CCNL1 CCNL2 CCT2 CCT3 CCT4 CCT6A CCT7 CD2AP CD2BP2 CDC40 CDC5L CDCA8 CDK1 CDK12 CDK13 CDK2AP1 CEBPZ CENPV CFAP20 CFL1 CHD4 CHD6 CHD7 CHERP CHTOP CIRSR CKAP4 CLINT1 CLK2 CLTA CLTB CLTC COIL COL18A1 COPA COPB1 COPB2 COPE COPG1 COPG2 CORO1B CORO1C CPSF1 CPSF2 CPSF3 CPSF4 CPSF6 CPSF7 CRNKL1 CSE1L CSNK2A2 CSTF1 CSTF2T CSTF3 CTCF CTNND1 CTPS1 CTR9 CTTN CWC15 CWC22 CWC25 CWC27 CWF19L2 CYP2S1 DBN1 DCTN2 DCTN3 DCTN4 DDB1 DDOST DDX1 DDX17 DDX18 DDX19B DDX20 DDX21 DDX23 DDX27 DDX39B DDX41 DDX46 DDX5 DDX50 DDX52 DDX54 DEK DHCR7 DHX15 DHX30 DHX35 DHX57 DHX8 DHX9 DIS3 DKC1 DLAT DNAJA1 DNAJA2 DNAJB6 DNAJC9 DNMT3B DPPA4 DPY30 DRG1 DSP DYNC1H1 DYNC1LI1 DYNC2I1 DYNLL1 DYNLT1 DYSF DZIP3 EEF1B2 EEF1D EEF1G EEF2 EFTUD2 EIF2AK2 EIF2B4 EIF3A EIF3B EIF3D EIF3F EIF3J EIF4A3 EIF5B EIF6 ELOA ELOB ELOC ELOF1 EMG1 EML1 ENO1 ENY2 EPPK1 EPRS1 ERH ERICH1 ERLIN2 ESRP1 EXOC1 EXOC5 EZR FAM32A FASN FAU FBL FGF2 FGFBP3 FIP1L1 FLII FLNA FLOT1 FTSJ3 FUS FYTTD1 G3BP1 GAK GAPDH GAR1 GART GATAD2A GATAD2B GCN1 GEMIN2 GEMIN7 GLRX3 GLYR1 GNE GNL2 GNL3 GOLPH3 GPATCH1 GPATCH4 GPATCH8 GRSF1 GSN GTF2E2 GTPBP1 GTPBP4 H1-0 H1-1 H1-10 H1-2 H1-3 H1-4 H1-5 H3-7 H3C1 H4C1 HBS1L HCFC1 HDAC1 HDAC2 HEATR1 HIGD1A HIP1 HMGA1 HMGN4 HMGXB4 HMMR HNRNPA0 HNRNPA2B1 HNRNPA3 HNRNPAB HNRNPC HNRNPD HNRNPDL HNRNPF HNRNPH1 HNRNPH2 HNRNPH3 HNRNPK HNRNPL HNRNPM HNRNPU HNRNPUL1 HP1BP3 HSD17B12 HSDL1 HSP90AA1 HSP90AB1 HSP90B1 HSPA1A HSPA4 HSPA5 HSPA8 HSPA9 HSPB1 HSPD1 HSPH1 HUWE1 HYOU1 IARS1 IGF2BP1 IGF2BP2 IGF2BP3 IK ILF2 ILF3 INCENP INO80B IPO11 IPO4 IPO5 IQGAP1 IQGAP3 ISY1 JUP KARS1 KCMF1 KDM5A KHDRBS1 KIDINS220 KLHDC4 KNOP1 KPNA2 KPNA4 KPNB1 KRT18 KRT2 L1TD1 LAMA1 LAMA2 LAMB1 LAMC1 LARP1 LARS1 LBR LEO1 LIN28A LMNB1 LMNB2 LRRFIP2 LSM2 LSM3 LSM4 LSM5 LSM6 LSM7 LTN1 LTV1 LUC7L LUC7L2 LUC7L3 LYAR MACROH2A1 MAGED2 MAGI1 MAGOHB MAP1A MAP1B MAP7 MAP7D1 MATR3 MBD3 MCM3 MCM6 MCM7 MDN1 MED1 MED10 MED14 MED15 MED17 MED18 MED19 MED20 MED21 MED22 MED24 MED26 MED4 MED6 MED7 MED8 MEST MFAP1 MKI67 MLEC MLLT11 MMS19 MPHOSPH10 MPHOSPH8 MRPS35 MRPS5 MSH2 MSH6 MSN MTA1 MTA2 MTA3 MTDH MTREX MYBBP1A MYEF2 MYH10 MYH14 MYH9 MYL6 MYL6B MYO18A MYO1B MYO1C MYO1D MYO5A MYO5B MYO5C MYO6 NAA38 NAA40 NACA NAF1 NAP1L1 NAP1L4 NASP NAT10 NCBP1 NCBP2 NCBP3 NDUFA13 NEMF NES NHP2 NIFK NKAPD1 NOC2L NOC3L NOL12 NOL6 NOL9 NOLC1 NONO NOP10 NOP2 NOP53 NOP56 NOP58 NOP9 NPM1 NRDE2 NSRP1 NSUN2 NUCKS1 NUCLEOLIN NUDT21 NUMA1 NUP153 NUP160 NUP188 NUP205 NUP214 NUP93 OBSCN OGDH OTUD6B P4HB PABPC4 PABPN1 PAF1 PAK4 PARP1 PAXBP1 PBRM1 PCBP1 PCID2 PCMT1 PDCD11 PDHB PDIA3 PDIA6 PDS5A PELP1 PFN1 PGAM5 PHB1 PHB2 PHF10 PHF2 PHF5A PHGDH PHRF1 PIGU PLEC PLRG1 PMEL PNISR PNN POLR1C POLR1F POLR1G POLR2A POLR2C POLR2E POLR2H PON1 PPIA PPIG PPIH PPIL4 PPP2R1A PQBP1 PRAM1 PRDM14 PRDX1 PRKDC PRKRA PRMT1 PRMT5 PRP4K PRPF19 PRPF3 PRPF31 PRPF38A PRPF38B PRPF4 PRPF40A PRPF40B PRPF6 PRPF8 PRRC2A PRRC2C PSIP1 PSMA1 PSMA2 PSMA5 PSMB7 PSMC4 PSMD1 PSMD12 PSMD2 PSMD3 PTBP1 PTBP2 PTDSS1 PUF60 PWP1 PYM1 RAB3B RABL6 RACK1 RAD50 RAI14 RALY RAN RARS1 RBBP4 RBBP6 RBBP7 RBM14 RBM17 RBM22 RBM25 RBM28 RBM34 RBM39 RBM8A RBMX RBMX2 RCC2 REPS1 RIF1 RIOK1 RNF181 RNPS1 RO60 RP9 RPF2 RPL10 RPL10A RPL11 RPL12 RPL13 RPL13A RPL14 RPL15 RPL17 RPL18 RPL18A RPL19 RPL21 RPL22 RPL22L1 RPL23 RPL23A RPL24 RPL26L1 RPL27 RPL27A RPL28 RPL29 RPL3 RPL30 RPL31 RPL32 RPL34 RPL35 RPL35A RPL36 RPL36A RPL36AL RPL37A RPL38 RPL4 RPL5 RPL6 RPL7 RPL7A RPL8 RPL9 RPLP1 RPLP2 RPN1 RPN2 RPS10 RPS11 RPS12 RPS13 RPS14 RPS15 RPS15A RPS16 RPS18 RPS19 RPS2 RPS20 RPS23 RPS24 RPS25 RPS27A RPS29 RPS3 RPS3A RPS4X RPS5 RPS6 RPS7 RPS8 RPS9 RRP12 RRP1B RRS1 RSBN1L RSL1D1 RSRC1 RSRC2 RTCB RTRAF S100A6 SACK1D SAE1 SAFB SALL2 SALL4 SAP18 SAP30BP SART1 SCAF1 SCAF8 SEC16A SENP3 SERBP1 SERPINH1 SF1 SF3A1 SF3A2 SF3A3 SF3B1 SF3B2 SF3B3 SF3B4 SF3B5 SF3B6 SFPQ SFSWAP SLC16A1 SLC25A1 SLC25A10 SLC25A11 SLC25A13 SLC25A22 SLC25A3 SLC25A5 SLC25A6 SLC2A1 SLTM SLU7 SMARCA4 SMARCA5 SMARCAD1 SMARCB1 SMARCC1 SMARCC2 SMARCD1 SMARCD2 SMARCE1 SMC1A SMN1 SMNDC1 SMPD4 SMU1 SNIP1 SNRNP200 SNRNP27 SNRNP40 SNRNP70 SNRPA SNRPA1 SNRPB2 SNRPC SNRPD1 SNRPD2 SNRPD3 SNRPE SNRPF SNU13 SNW1 SON SPOUT1 SPTAN1 SPTBN1 SRD5A3 SREK1 SRP14 SRP68 SRP72 SRPK1 SRPK2 SRRM1 SRRM2 SRSF1 SRSF10 SRSF11 SRSF4 SRSF6 SRSF7 SRSF9 SSB SSRP1 STAU1 STAU2 STEEP1 STK25 STRBP SUB1 SUGP2 SUMO1 SUPT16H SURF4 SURF6 SYF2 SYNCRIP TAF10 TAF12 TAF15 TAF2 TAF3 TAF4 TAF5 TAF6 TAF8 TAF9 TAF9B TARBP2 TARDBP TASOR2 TBC1D10B TCOF1 TCP1 TECR TENT5B TEX10 TFIP11 THOC1 THOC2 THOC3 THOC5 THOC6 THOC7 THRAP3 TJP1 TJP2 TMA16 TMEM33 TMOD3 TMPO TNPO1 TNPO3 TOP1 TOP2A TPM1 TPM3 TPM4 TRA2A TRA2B TRIM28 TRIM56 TRIM71 TRIOBP TRIP12 TUBA1B TUBA1C TUBA4A TUBB TUBB2B TUBB3 TUBB8 TUBGCP2 TUFM U2AF2 U2SURP UACA UBA2 UBE2I UBL5 UBR4 UBR5 UBR7 UPF1 UPF3B UQCRC2 USP10 USP16 USP39 USP42 USP5 USP7 USP9X UTP18 UTP20 UTP3 VARS1 VCP VDAC2 VGF VIM VIRMA VRTN WBP11 WDHD1 WDR33 WDR36 WDR75 WDR77 WDR82 WDR83 WIZ WTAP XAB2 XPO1 XPO7 XPOT XPR1 XRCC5 XRCC6 XRN2 YBX1 YBX3 YTHDC1 YWHAE YWHAG YWHAQ ZC3H13 ZC3H14 ZC3H18 ZC3H4 ZCCHC17 ZCCHC3 ZCCHC8 ZFR ZNF219 ZNF281 ZNF326 ZNF48 ZNF483 ZNF512 ZNF668 ZNF706 ZNF93 ZRANB2 ZSCAN10 ZW10

Column: 41598_2018_22384_MOESM8_ESM.xlsx-Significant_KCFM1_interactome-Unnamed_26
Caption: We continued our interactome analysis of up-regulated E3 enzymes focusing on KCMF1, UBR**7**  Dataset 7
Genes (21): BUB3 CPSF1 HMMR KCMF1 KIDINS220 NKAPD1 NUDT21 PABPC4 RCC2 RPL13 RPL35 RPL35A RPL6 SACK1D SSB TAF15 TOP1 UBR4 WDHD1 WDR83 ZNF668

Column: 41598_2018_22384_MOESM11_ESM.xlsx-Significant_RNF181_interactome-Unnamed_26
Caption: subunits of dynactin (specifically, DCTN2, ACTR1A, ACTR1B, DCTN4, DCTN1) (Fig. 5e,f and Supplementary Data **10**)  Dataset 10
Genes (42): ACTR10 ACTR1A ACTR1B ARCN1 ATP5PO BTF3 BUB3 CCT3 CCT4 CSE1L DCTN2 DCTN3 DCTN4 DYNC1H1 DZIP3 GAK GLYR1 H1-3 HSP90B1 KARS1 KHDRBS1 MYH14 MYL6 PHB2 PON1 PSMD3 RACK1 RNF181 RPL35A RPL7A RPS18 RTCB SNRPE TAF15 TCP1 TOP1 TPM1 TPM3 TPM4 UBR4 UTP18 ZNF326

Column: 41598_2018_22384_MOESM3_ESM.xlsx-ALL-Unnamed_26; 41598_2018_22384_MOESM5_ESM.xlsx-All-Unnamed_26
Caption: effector of WNT signaling41, one of the regulatory nodes of ESC pluripotency and neural differentiation4**2**  Dataset 2
Genes (881): AAAS AASS ABCE1 ABCF1 ACACA ACIN1 ACTB ACTG1 ACTL6A ACTR1A ACTR2 ACTR3 ADD1 ADNP AEBP1 AGTPBP1 AGTRAP AHCTF1 AIDA AIMP2 AKAP17A AKAP9 ALDH18A1 ALYREF ANKRD11 AP2A1 AP2A2 AP2B1 AP3B1 AP3D1 AP3S1 AP3S2 APRT AQR ARCN1 ARF4 ARGLU1 ARHGAP17 ARHGEF2 ARID2 ARID3B ARL6IP4 ARPC1A ARPC2 ARPC3 ARPC5L ASF1A ATAD3A ATAD3B ATM ATP2A2 ATP5F1A ATP5F1B ATP5F1C ATP6V1H AURKB BAG2 BAZ1B BAZ2A BCAS2 BCLAF1 BICRA BIRC6 BLMH BMS1 BPTF BRD7 BRD9 BRIX1 BTBD10 BTF3L4 BUB3 BUD13 BUD31 BZW1 C1QBP C1orf35 CAAP1 CACTIN CAD CAND1 CAPRIN1 CAPZA1 CAPZA2 CAPZB CARM1 CBS CBX1 CBX3 CCAR1 CCAR2 CCDC12 CCDC124 CCDC86 CCNK CCNL1 CCNL2 CCT2 CCT3 CCT4 CCT6A CCT7 CD2AP CD2BP2 CDC40 CDC5L CDH1 CDK1 CDK12 CDK13 CDK2AP1 CEBPZ CENPV CEP170 CFAP20 CFL1 CHAF1B CHD4 CHD6 CHD7 CHERP CHTOP CIRSR CKAP2 CKAP4 CLK2 CLTA CLTC COIL COPA COPB1 COPB2 COPE COPG1 COPG2 CORO1B CORO1C CPSF1 CPSF2 CPSF3 CPSF4 CPSF6 CPSF7 CRNKL1 CSE1L CSNK2A2 CTCF CTNNB1 CTNND1 CTR9 CTTN CWC15 CWC22 CWF19L2 CXXC1 DBN1 DBT DDB1 DDX1 DDX17 DDX18 DDX20 DDX21 DDX23 DDX27 DDX39B DDX41 DDX46 DDX5 DDX50 DDX54 DEK DHCR7 DHX15 DHX30 DHX35 DHX8 DHX9 DKC1 DLAT DLD DNAJA1 DNAJA2 DNAJC9 DNMT3B DPPA4 DPY30 DSP DYNC1H1 DYNC1LI1 DYNC2I1 DYNLT1 DYSF EEF1B2 EEF1D EEF1G EEF2 EFTUD2 EHD4 EHMT2 EIF2AK2 EIF2B4 EIF3A EIF3B EIF3D EIF3F EIF3I EIF3K EIF3L EIF4A1 EIF4A3 EIF4G1 EIF5B EIF6 ELOA ELOB ELOC EMG1 ENO1 ENY2 EPB41 EPRS1 ERH ERLIN2 ESRP1 EXOC1 EXOC5 EXOSC3 EZR FANCD2 FASN FAU FBL FGF2 FIP1L1 FLII FLNA FLOT1 FLOT2 FTSJ3 FXR1 GAK GAPDH GAR1 GART GATAD2A GATAD2B GCN1 GEMIN2 GEMIN4 GEMIN7 GLYR1 GNL2 GNL3 GPATCH1 GPATCH4 GPATCH8 GRSF1 GSK3B GSN GTF2E2 GTF3C3 GTPBP4 H1-10 H1-2 H1-3 H1-4 H1-5 H3-7 H3C1 H3C15 H4C1 HBS1L HCFC1 HDAC1 HDAC2 HEATR1 HECTD1 HERC2 HIGD1A HMGA1 HMGXB4 HNRNPA0 HNRNPA1 HNRNPA2B1 HNRNPA3 HNRNPAB HNRNPC HNRNPD HNRNPDL HNRNPF HNRNPH1 HNRNPH2 HNRNPH3 HNRNPK HNRNPL HNRNPM HNRNPU HNRNPUL1 HP1BP3 HSD17B12 HSP90AA1 HSP90AB1 HSP90B1 HSPA1A HSPA4 HSPA5 HSPA8 HSPA9 HSPB1 HSPD1 HSPH1 HUWE1 IARS1 IGF2BP1 IGF2BP2 IGF2BP3 IK ILF2 ILF3 INCENP IPO11 IPO4 IPO5 IPO7 IPO8 IQGAP1 ISY1 JUP KARS1 KDELR1 KDM5A KHDRBS1 KIF15 KLHDC4 KNOP1 KPNA2 KPNA4 KPNA6 KPNB1 KRT18 KRT2 L1TD1 LAMA1 LAMB1 LAMC1 LARP1 LARP4 LARS1 LBR LDHA LDHB LEO1 LIN28A LMNB1 LMNB2 LRRFIP1 LRRFIP2 LSM2 LSM3 LSM4 LSM5 LSM6 LSM7 LTN1 LTV1 LUC7L LUC7L2 LUC7L3 LYAR MAGED2 MAGOHB MAP1A MAP1B MAP7 MAP7D1 MATR3 MBD3 MCM3 MCM4 MCM6 MCM7 MDN1 MED1 MED10 MED14 MED16 MED17 MED19 MED20 MED22 MED24 MED26 MED30 MED4 MED6 MED8 MEST MFAP1 MKI67 MLEC MLLT11 MMS19 MPHOSPH10 MPHOSPH8 MRPL10 MRPL48 MSH2 MSH6 MSN MTA1 MTA2 MTA3 MTDH MTREX MYBBP1A MYEF2 MYH10 MYH11 MYH14 MYH9 MYL6 MYL6B MYL9 MYO18A MYO1B MYO1C MYO1D MYO5A MYO5B MYO6 NAA38 NAA40 NACA NAF1 NAT10 NCAPG NCBP1 NCBP2 NCBP3 NEMF NES NEURL4 NHP2 NID1 NIFK NKAP NKAPD1 NKTR NMT1 NOC2L NOC3L NOLC1 NOM1 NONO NOP10 NOP2 NOP53 NOP56 NOP58 NOP9 NPM1 NRBF2 NRDE2 NSRP1 NSUN2 NUCLEOLIN NUDT21 NUMA1 NUP133 NUP160 NUP188 NUP205 NUP214 NUP88 NUP93 OGDH OPA1 PABPC1 PABPC4 PABPN1 PAF1 PAK4 PARP1 PAXBP1 PBRM1 PCBP1 PCBP2 PCID2 PDCD11 PDHA1 PDHB PDHX PDIA6 PDS5B PELP1 PFKL PFN1 PGAM5 PGD PGK1 PHB1 PHB2 PHF10 PHF2 PHF5A PHF6 PHGDH PHRF1 PI4KA PIGU PIK3R4 PKM PLEC PLRG1 PMEL PNISR PNN POLDIP3 POLR1F POLR1G POLR2A POLR2B POLR2C POLR2D POLR2H PPIA PPIG PPIH PPIL4 PPP1R9A PPP2R1A PQBP1 PRDX1 PRKDC PRMT1 PRMT5 PRP4K PRPF19 PRPF3 PRPF31 PRPF38A PRPF38B PRPF4 PRPF40A PRPF6 PRPF8 PRRC2A PRRC2C PSMA2 PSMC4 PSMC5 PSMD12 PSMD2 PSMD3 PTBP1 PTDSS1 PUF60 PUM1 PUM3 PWP1 PYM1 RABL6 RACK1 RAD50 RAI14 RALY RAN RANGAP1 RARS1 RBBP4 RBBP6 RBBP7 RBM14 RBM17 RBM22 RBM25 RBM34 RBM39 RBM8A RBMX RCC2 REPS1 RIF1 RIOK1 RNPS1 RO60 RPL10 RPL10A RPL11 RPL12 RPL13 RPL13A RPL14 RPL15 RPL17 RPL18 RPL18A RPL19 RPL21 RPL22 RPL22L1 RPL23 RPL23A RPL24 RPL26L1 RPL27 RPL27A RPL28 RPL29 RPL3 RPL30 RPL31 RPL32 RPL34 RPL35 RPL35A RPL36 RPL37A RPL38 RPL4 RPL5 RPL6 RPL7 RPL7A RPL8 RPL9 RPLP1 RPLP2 RPN1 RPS10 RPS11 RPS12 RPS13 RPS14 RPS15 RPS15A RPS16 RPS18 RPS19 RPS2 RPS20 RPS23 RPS24 RPS25 RPS27A RPS28 RPS29 RPS3 RPS3A RPS4X RPS5 RPS6 RPS7 RPS8 RPS9 RRP12 RRP1B RRS1 RSBN1L RSL1D1 RSRC1 RSRC2 RTCB RTRAF S100A11 S100A6 SALL4 SAP130 SAP18 SAP30BP SART1 SART3 SCAF1 SCAF8 SEC23IP SERPINH1 SF1 SF3A1 SF3A2 SF3A3 SF3B1 SF3B2 SF3B3 SF3B4 SF3B5 SF3B6 SFPQ SFSWAP SIN3A SLC16A1 SLC25A1 SLC25A11 SLC25A13 SLC25A3 SLC25A5 SLC25A6 SLC2A1 SLTM SLU7 SMARCA4 SMARCA5 SMARCB1 SMARCC1 SMARCC2 SMARCD1 SMARCE1 SMC1A SMN1 SMNDC1 SMPD4 SMU1 SNRNP200 SNRNP27 SNRNP40 SNRNP70 SNRPA SNRPA1 SNRPD1 SNRPD2 SNRPD3 SNRPE SNRPF SNRPG SNU13 SNW1 SON SPOUT1 SPTAN1 SPTBN1 SREK1 SRGAP2 SRP14 SRP68 SRP72 SRPK1 SRPK2 SRRM1 SRRM2 SRSF1 SRSF10 SRSF11 SRSF4 SRSF6 SRSF7 SRSF9 SSB SSRP1 STAU1 STEEP1 STRAP STRBP SUB1 SUGP2 SUMO1 SUPT16H SURF4 SURF6 SYF2 SYNCRIP TACC2 TAF10 TAF12 TAF15 TAF2 TAF3 TAF4 TAF5 TAF6 TAF8 TAF9 TAF9B TANK TARDBP TBC1D10B TCOF1 TCP1 TECR TELO2 TEX10 TFIP11 THOC1 THOC2 THOC3 THOC5 THOC6 THOC7 THRAP3 TJP1 TJP2 TKT TMA16 TMEM33 TMOD3 TNPO1 TNPO3 TOMM22 TOP1 TOP2A TPM1 TPM2 TPM3 TPM4 TRA2A TRA2B TRIM28 TRIM56 TRIM71 TRIOBP TRIP12 TSSC4 TTN TUBA1B TUBA1C TUBA4A TUBB TUBB2B TUBB3 TUBB4B TUBB8 TUFM U2AF1 U2AF2 U2SURP UBA1 UBE3C UBR4 UBR5 UPF1 UQCRC2 USP10 USP16 USP5 USP7 UTP20 VARS1 VCP VDAC2 VGF VIM VIRMA VRTN WBP11 WDR33 WDR75 WDR77 WDR82 WDR83 WIZ WTAP XAB2 XPO1 XPO5 XPO7 XRCC5 XRCC6 XRN2 YBX1 YTHDC1 YWHAQ YWHAZ ZC3H11A ZC3H13 ZC3H14 ZC3H18 ZC3H4 ZC3H6 ZC3HAV1 ZCCHC17 ZCCHC3 ZFR ZNF219 ZNF326 ZNF48 ZNF483 ZNF512 ZNF622 ZNF638 ZRANB2 ZSCAN10 ZW10

Column: 41598_2018_22384_MOESM3_ESM.xlsx-Significant_HECTD1_interactome-Unnamed_26
Caption: effector of WNT signaling41, one of the regulatory nodes of ESC pluripotency and neural differentiation4**2**  Dataset 2
Genes (62): AGTPBP1 ANKRD11 AP3S2 ARID3B ATP5F1C AURKB BIRC6 BTBD10 BZW1 CCNK CDH1 CEP170 CKAP2 COPA CPSF2 CPSF4 CTNNB1 DBT DDX41 DLAT DLD DPY30 EHD4 EPRS1 EXOC5 GLYR1 GPATCH1 GSK3B HBS1L HECTD1 IPO7 LARP4 LRRFIP1 MED14 MED19 MED6 MLEC NRBF2 NUP93 PAXBP1 PDHA1 PDHB PDHX PIK3R4 POLDIP3 PPIL4 PRPF38B PRPF40A RBM39 SAP130 SFSWAP SIN3A SNRNP27 SRGAP2 SRPK2 TACC2 THOC6 TUBB8 U2SURP WDR83 ZCCHC17 ZNF622

Column: 41598_2018_22384_MOESM7_ESM.xlsx-Upregulated_in_HERC2_KO-gene_id
Caption: and the role of one of its main interactors, SRGAP2, in neurogenesis and spine maturation**6**  Dataset 6
Genes (716): AACS AARS1 ABCA3 ABCC1 ACADS ACOT7 ACOXL ACTN3 ACTN4 ADAMTS8 ADCY1 ADCY9 ADGRG5 ADISSP ADNP2 AEBP2 AFAP1L1 AFF1 AGO2 AGRN AHR AIFM1 AK4 AKAP1 ALDOA ALG13 ALPL ANK1 ANK3 ANKRD24 ANKRD33B ANOS1 ANP32B ANXA11 ANXA3 AP1B1 AP1M2 AP5B1 APLN APOBEC3B APOBEC3C APOE ARAP1 ARF6 ARFGEF3 ARHGAP1 ARHGAP23 ARHGAP27 ARHGAP39 ARHGDIA ARHGEF16 ARHGEF5 ARRB1 ASCC3 ASS1 ATCAY ATP11A ATP1B2 ATP2A3 ATXN7L1 AXL B3GALT5 B3GNT7 B4GALNT3 BACE2 BAHD1 BAX BBS9 BCAM BCL11A BCL9L BCOR BEND3 BLVRB BNC2 BNIP3 BOK BRD4 BRINP1 BST2 C3 C6orf132 CACNA2D1 CAD CAMSAP3 CAPN1 CAPN15 CARD11 CARMIL1 CASKIN2 CASP9 CAVIN1 CBL CBLC CC2D1A CCDC6 CCDC71 CCDC86 CDC16 CDC20 CDC42BPA CDC42BPG CDC42EP2 CDC50B CDCP1 CDH1 CDH3 CDIP1 CDK18 CDR2L CDT1 CELF2 CELSR3 CGN CGNL1 CHGA CHML CHPF CHRM3 CHRNB4 CHST8 CILP2 CLCN7 CLDN3 CLDN6 CLUH CNN2 CNOT12 CNOT3 COBL COL18A1 COL1A1 COL5A1 COL6A1 COL6A2 COL7A1 COL9A3 COMTD1 COQ8A CPZ CREB3L1 CREB3L2 CRIPTO CRYBG1 CSMD2 CSPG4 CTTN CUX2 CYFIP2 CYP26A1 CYP2S1 DBNDD1 DCAF4 DCLK1 DDB2 DENND4B DEPDC5 DHRS11 DHRS2 DHRS3 DHX34 DIAPH1 DLG5 DNAJB6 DNAJC11 DNMT3B DOCK5 DOCK6 DPP7 DPP9 DPPA2 DRAM1 DSG2 DSP DTX2 DUSP5 EEF1A2 EHD2 EIF2AK4 EMD EP300 EP400 EPB41L4B EPCAM EPHA1 EPHX1 EPPK1 ERCC2 ERVMER34-1 ESRP1 ETS1 ETS2 EZR F11R FAAH FADS3 FAM110C FAM124A FAM162A FAM163B FAM20C FARSA FASTKD5 FBLIM1 FBXO2 FDXR FEM1A FERMT1 FGF11 FGF19 FGF2 FHIP1A FHOD1 FLNA FLT1 FNDC10 FOSL1 FOXA3 FOXD3 FOXH1 FOXI3 FOXN3 FOXO1 FOXRED2 FRAS1 FRAT2 FUT1 FXYD5 GABRQ GAL GALNT17 GALNT7 GATAD2B GCN1 GEMIN4 GFPT2 GLS2 GPC4 GPR160 GPR176 GRAMD1A GRB7 GRHL2 GRM4 GRN GRTP1 GTF3C1 GYS1 H1-1 H3C11 HAPLN3 HAPLN4 HCFC1 HCN4 HEBP1 HERC5 HEXIM1 HEY2 HIF3A HK1 HLA-DQB1 HMOX1 HOOK1 HPN HSD11B2 HSPA1B HSPA5 HSPB1 HSPB8 HSPG2 HTT ID1 IDO1 IER3 IFITM1 IFITM3 IGF1R IGFBP4 IGSF21 IGSF9B IL27RA INF2 INO80D INPP5D INSR INTS1 IQSEC2 ITGA3 ITM2A ITPK1 ITPKB ITPR3 JADE2 JARID2 KCNG1 KCNK1 KCNN2 KCTD12 KCTD8 KDF1 KDM4A KDM4C KDM6A KDR KHDRBS1 KIAA0040 KIAA1217 KIAA1671 KIF1A KIF1C KLF16 KLHDC7A KLHL26 KLK10 KLRG2 KMT2D KNDC1 KPTN KRT18 KRT19 KRT7 L1TD1 LAD1 LAMA5 LAMC3 LARP1 LATS2 LCK LDHA LDLRAP1 LHFPL4 LINGO2 LPAR3 LRFN1 LRIG1 LRP1 LSR LZTS1 MACC1 MAL2 MAP1LC3B MAP1S MAP3K21 MAP3K6 MAP4 MAP7 MAPK8IP1 MARS2 MARVELD2 MATK MBOAT1 MBP MDH2 MED14 MEDAG MET METTL13 MFGE8 MGRN1 MICAL3 MID1IP1 MINK1 MKNK2 MLXIP MMP15 MMP25 MOB3B MOCOS MRM1 MRPS2 MT1E MT2A MTARC2 MTCL1 MYBBP1A MYC MYH14 MYLIP MYO1D N4BP3 NACC1 NANOG NANOGP8 NAT10 NAV2 NBEA NBEAL2 NCOR2 NECTIN1 NFKB2 NLGN4X NMNAT2 NMRK2 NOC2L NOL6 NOP2 NOS1 NOTCH1 NPTX1 NR3C1 NSUN2 NUDC OBSCN OGDH OGDHL OLFML2A OLFML3 OPTN OSBPL10 PABPC1 PABPC4 PACSIN3 PADI2 PADI3 PARP14 PATJ PCBP1 PCDH1 PCNX2 PCOLCE PDGFA PDGFB PDLIM1 PDPK1 PDZD4 PELP1 PFAS PFKL PFKP PGAM1 PGK1 PGRMC2 PHC1 PHLDA1 PHLDA2 PHLDA3 PIEZO1 PIF1 PIK3CB PIM2 PLAAT3 PLAU PLCB3 PLEC PLEKHF1 PLEKHG6 PLK1 PLP2 PMAIP1 POLR2A POLR3A POM121C POU3F1 POU5F1B PPARGC1B PPIF PPL PPM1H PPP1R16B PPP1R1B PPP2R2A PPP6R1 PPRC1 PPTC7 PRDM14 PREP PRKCH PRKX PRMT2IP PRNP PRPF19 PRR12 PRRC2A PRSS8 PRX PSPC1 PTGES3 PTP4A1 PTPN12 PTPN14 PTPN23 PXN PYCARD PYCR2 QSER1 QSOX1 RAB11FIP4 RAB20 RAB25 RABGAP1L RAPGEF5 RARRES2 RASL11B RAVER1 RBFOX3 RBM14 RBPMS2 RCC2 RCL1 RERE REXO1 RFLNB RFXAP RGL3 RHBDF2 RIMKLA RNF208 RNF213 RNF26 RNF44 RPAP1 RPS16 RPS27L RRAS RRAS2 RRM2B RRP1 RRP12 RRS1 RSPO4 RTKN RTN4RL2 S100A10 S100A11 SAC3D1 SACK1B SACK1D SACK1F SACK1G SACK1H SAMHD1 SAPCD2 SARDH SBNO2 SCAF1 SCAP SCN5A SCNN1A SDC4 SEMA6A SEMA6B SEPHS1 SERINC5 SERPINB9 SESN2 SETD1A SETD1B SF1 SF3A1 SF3B4 SFPQ SGTA SH2B3 SHANK2 SHISA9 SHROOM2 SIPA1L3 SIRT1 SKI SLC16A1 SLC24A3 SLC25A39 SLC33A2 SLC35F2 SLC39A14 SLC41A1 SLC43A1 SLC52A2 SLC6A6 SLC7A1 SLC7A5 SLC8A2 SLC9A1 SLCO4A1 SLK SMCR8 SMNDC1 SMOC2 SMPDL3B SNCB SOD3 SPATS2L SPEN SPIN1 SPINT1 SPINT2 SPNS1 SRM SRRM2 SRXN1 ST14 STC2 STEAP3 STK10 STK35 STX3 STXBP1 STXBP2 SUSD3 SYN3 SYNDIG1L SYT12 SYT7 SYTL1 TACC3 TAP1 TAP2 TAPBP TBL1X TBL3 TCF7L1 TCL1B TDRP TENT5B TERF1 TERT TEX13B TFE3 THEMIS2 THY1 TJP2 TJP3 TK1 TLE1 TMED9 TMEM132D TMEM158 TMEM184B TMEM214 TMEM38A TMEM63A TNFRSF10B TNFRSF8 TNIK TNKS2 TOB1 TOB2 TRIM22 TRIM25 TRIM28 TRIM71 TRIML2 TRIP6 TRMT61A TRNP1 TSLIG3A TTC9 TTLL12 TUNAR UBE2K UBE2Z UBQLN1 UBR4 UBTF UGP2 ULK1 UNC5A UNC5B UNC5D URB1 URB2 USP32 USP36 USP9X UTF1 UTP14A UTP3 VAMP8 VARS1 VASP VCL VENTX VPS18 VPS29 VRTN VSNL1 WBP2 WDR1 WDR62 WDR81 WFDC2 WIPF3 WNK2 XKR7 YAP1 YBX3 YLPM1 YTHDF1 ZBTB12 ZBTB3 ZC3H3 ZC3H7A ZC3HAV1 ZDHHC5 ZFPM1 ZIC2 ZMAT3 ZNF100 ZNF101 ZNF132 ZNF165 ZNF253 ZNF398 ZNF486 ZNF488 ZNF493 ZNF559 ZNF595 ZNF629 ZNF687 ZNF770 ZNF829 ZNF90 ZNF93 ZNHIT2 ZSCAN10
